Paper: PMC5653142
Gene lists read by software from the paper's tables and supplementary files (Rummagene). Names were converted to human gene symbols, whatever the organism studied; row order is not kept.

Column: ten.tec.2017.0078.nxml-Table-Gene
Caption: Carlsbad, CA using SYBR Green Supermix (Bio-Rad Laboratories, Hercules, CA) and validated primer sequences (**Table 1**)  Primer SequencesGAPDHALPLCOL1A1BGLAPCNR1CNR2TNFRSF11BTNFSF11
Genes (8): COL1A1, TNFRSF11B, BGLAP, CNR2, ALPL, GAPDH, CNR1, TNFSF11
